Gene lists read by software from the paper's tables and supplementary files (Rummagene). Names were converted to human gene symbols, whatever the organism studied; row order is not kept.

Genes (127): ACTL6A, ACTL6B, AEBP2, ARID1A, ARID1B, ARID2, ASH2L, ASXL1, ASXL2, ASXL3, AUTS2, BACC1, BAP1, BCL11A, BCL11B, BCL7A, BCL7B, BCL7C, BCOR, BCORL1, BICRA, BICRAL, BMI1, BOD1, BOD1L1, BRD7, BRD9, CBX2, CBX4, CBX6, CBX7, CBX8, CHD8, CXXC1, DCAF7, DNMT3L, DPF1, DPF2, DPF3, DPY30, DYDC1, DYDC2, E2F6, EED, EPOP, EZH1, EZH2, FBRS, FOXK1, FOXK2, HCFC1, HCFC2, HDAC1, HDAC2, INO80C, JARID2, KANSL1, KAT8, KDM1B, KDM6A, KDM6B, KMT2A, KMT2B, KMT2C, KMT2D, L3MBTL2, LAS1L, LCOR, MAX, MBD5, MBD6, MCRS1, MEN1, MGA, MTF2, NCOA6, NCR1, OGT, PAGR1, PAXIP1, PBRM1, PCGF1, PCGF2, PCGF3, PCGF5, PCGF6, PELP1, PHC1, PHC2, PHC3, PHF1, PHF10, PHF19, PHF20, PRPF31, RB1, RBBP4, RBBP5, RBBP7, RING1, RNF2, RUVBL1, RUVBL2, SCMH1, SCML1, SENP3, SETD1A, SETD1B, SMARCA2, SMARCA4, SMARCB1, SMARCC1, SMARCC2, SMARCD1, SMARCD2, SMARCD3, SMARCE1, SS18, SS18L1, SUZ12, TEX10, USP7, UTY, WDR5, WDR5B, WDR82, YAF2
Column: 41431_2025_1784_MOESM2_ESM.xlsx-1B_Full_Gene_List_129-gene

Genes (38): ACTL6B, ARID1A, ARID1B, ARID2, ASXL1, ASXL2, ASXL3, AUTS2, BCL11A, BCL11B, BCOR, BCORL1, CHD8, DPF2, EZH2, HCFC1, HDAC2, JARID2, KANSL1, KDM6A, KDM6B, KMT2A, KMT2B, KMT2C, KMT2D, MBD5, OGT, PCGF2, SETD1A, SETD1B, SMARCA2, SMARCA4, SMARCB1, SMARCC2, SMARCD1, SMARCE1, SUZ12, USP7
Column: 41431_2025_1784_MOESM2_ESM.xlsx-1C_Gene_List_Present_in_DECIPH-gene; 41431_2025_1784_MOESM2_ESM.xlsx-3_Gene_Group_Rep_Terms-Unnamed_0

Paper: PMC12583576
